Source: Rummagene, which extracts columns of genes from supplementary tables. Genes are given as human symbols even where the study used another organism, and not in the table's order.

Genes (19): C6, NDUFA2, GPANK1, F5, CLIC1, F8, ATP5PF, MAB21L3, ACKR2, SEMA4D, C7, C5, MSH5, F7, ARHGEF15, TWF1, UBA7, CD80, HMX1
Column: 1479-0556-7-6-S1.xls-Secondary_Optimization-Unnamed_5; 1479-0556-7-6-S1.xls-Secondary_Optimization-Unnamed_17; 1479-0556-7-6-S1.xls-Secondary_Optimization-Unnamed_29; 1479-0556-7-6-S1.xls-Secondary_Optimization-Unnamed_41; 1479-0556-7-6-S1.xls-Secondary_Optimization-Unnamed_53; and 5 more
Caption: for the secondary optimization can be viewed in the supplementary file [see Additional file **1**]  Additional file 1Comprehensive data from primary and secondary optimizations. File containing raw data and standardized data produced in this study. The first sheet contains data from the primary optimization, and the second sheet contains data from the secondary optimization. Data includes live cell numbers, % viability of cells, non-lysed and lysed GFP fluorescence, absorbance assay results, cytotoxicity/fluorescent based assay results, and the standardized data  Click here for file

Paper: PMC2683797
